Paper: PMC11291157
Source: Rummagene, which extracts columns of genes from supplementary tables. Genes are given as human symbols even where the study used another organism, and not in the table's order.

Column: media-1.xlsx-Properties_of_selected_TF-TF
Genes (91): AR, ATF2, ATF4, ATF6, CEBPA, CEBPB, CLOCK, CREB1, E2F1, EGR1, ELK1, ESR1, ESRRB, ETS2, FOSL1, FOXA1, FOXO1, GATA1, GATA3, GATA4, GBX2, GLI1, GRHL1, HIF1A, HNF1A, HNF4A, HOMEZ, HSF1, IRF1, IRF3, IRX3, KLF4, MEF2A, MTF1, MYBL2, MYC, NEUROG2, NFAT5, NFATC1, NFE2L2, NFIA, NFKB1, NFYA, NR1D1, NR1H2, NR1H4, NR1I2, NR1I3, NR3C1, NR3C2, NR4A1, NR4A2, NR5A2, NRF1, ONECUT1, OTX1, PAX6, PGR, POU2F1, POU5F1, PPARA, PPARG, RARA, RBPJ, REL, RFX1, RORA, RUNX2, RXRA, SMAD4, SOX2, SOX9, SP1, SREBF1, SRF, STAT3, STAT4, TCF7, TCF7L2, TEAD1, TFAP2A, TFCP2L1, TFEB, THRA, THRB, TP53, VDR, WT1, XBP1, ZFP42, ZFX

Column: media-1.xlsx-Properties_of_selected_TF-Alternative_name
Genes (18): AR, GRHL1, NR1H2, NR1H4, NR1I2, NR3C2, NR4A1, NR4A2, PGR, POU5F1, PPARA, PPARG, TCF4, TFAP2A, THRA, THRB, VDR, ZFX

Column: media-3.xlsx-perturbations-Target_TF_in_reporter_library
Genes (48): ATF2, ATF4, ATF6, CEBPB, CREB1, E2F1, ESR1, ESRRB, ETS2, FOSL1, FOXA1, GATA1, GRHL1, HNF1A, HSF1, IRF3, IRX3, MEF2A, MTF1, NFE2L2, NFKB1, NFYA, NR1H2, NR1H4, NR1I2, NR3C1, NR4A2, NRF1, OTX1, PAX6, POU2F1, POU5F1, RARA, REL, RORA, SOX2, SP1, SRF, STAT3, TCF7, TCF7L2, TEAD1, TFCP2L1, THRA, THRB, TP53, VDR, XBP1

Column: media-4.xlsx-Best_reporters-TF
Genes (93): AR, ATF2, ATF4, ATF6, CEBPA, CEBPB, CLOCK, CREB1, E2F1, EGR1, ELK1, ESR1, ESRRB, ETS2, FOSL1, FOXA1, FOXO1, GATA1, GATA3, GATA4, GBX2, GLI1, GRHL1, HIF1A, HNF1A, HNF4A, HOMEZ, HSF1, IRF1, IRF3, IRX3, KLF4, MEF2A, MTF1, MYBL2, MYC, NEUROG2, NFAT5, NFATC1, NFE2L2, NFIA, NFKB1, NFYA, NR1D1, NR1H2, NR1H4, NR1I2, NR1I3, NR3C1, NR3C2, NR4A1, NR4A2, NR5A2, NRF1, ONECUT1, OTX1, PAX6, PGR, POU2F1, POU5F1, PPARA, PPARG, RARA, RBPJ, REL, RFX1, RORA, RUNX2, RXRA, SMAD4, SOX2, SOX9, SP1, SREBF1, SRF, STAT1, STAT3, STAT4, STAT6, TCF7, TCF7L2, TEAD1, TFAP2A, TFCP2L1, TFEB, THRA, THRB, TP53, VDR, WT1, XBP1, ZFP42, ZFX
